Gene lists read by software from the paper's tables and supplementary files (Rummagene). Names were converted to human gene symbols, whatever the organism studied; row order is not kept.

Genes (2356): TSPAN2 CBR4 BPGM CENPF PSMB10 SFRP4 MYO19 PRKACB PQBP1 EVL NAF1 MAGED4 GHDC SKP2 LPAR2 SARS1 WEE1 ACYP2 PPP2R1A COPRS ZMAT2 FAM184B TMEM35A GEMIN2 CARS2 MUC4 MTRF1L TBK1 NHLRC2 ANXA7 ATXN1L EIF3C CHTF8 DGKZ ATF1 PLP2 DNAL1 MCAT RAB17 ZFPL1 NAALAD2 VDAC1 GALNT10 NSF FXR1 ELOC COG3 HGD SORT1 AP4S1 PPIA GRB2 TSPAN10 AP2M1 RAB4B POLDIP2 NES PRKAB1 KIF1A RNF10 RAP2B TRIM11 PTPRK DMTN SH3PXD2A PPAT CXCL16 GNG2 CASP2 DCAF16 KLHL29 RIPK2 HOPX RWDD1 GTPBP10 RAB18 PALLD DMAC1 ESCO2 ATP5F1D VASH1 SPINK1 HOOK1 CORO1C TPX2 PPP1R18 PMPCA OSBPL2 RALGAPA1 COLGALT1 TMCC3 ZMAT5 ARHGAP10 ATR SUMF2 SHC1 NDUFS1 KCMF1 CDC42BPG SLC41A3 PTPA DOCK7 FBP1 FOXO1 MAP2K7 MEAK7 ZMYM1 MCMBP HLA-DPB1 EXOSC6 TWF2 HSDL2 IL10RB TYMS ERGIC3 EGLN1 RUVBL1 BEND7 MRPS26 ERLIN2 ALG1 TTC39A USP3 ASS1 NDUFA8 SP100 KREMEN2 ERN2 SLCO3A1 RPTOR SCP2 CBR3 METTL13 MRPL37 SLC25A32 C19orf25 PTOV1 FAM3A SH3TC1 PDP2 GRIPAP1 VMA12 MRPL39 GINS1 MRPL50 LRCH3 SEPTIN8 PFN2 COG7 NECTIN2 ADAMTSL2 RAB12 NSRP1 FEM1B WDR35 CTH ZYX PLCL1 FBLN2 CPNE1 ANO1 ERBB3 DBN1 ACTB MGAT4B GRPEL2 KIF15 SH3BP1 BASP1 SAMD4B MFGE8 CALHM6 TJP3 KIDINS220 TSLIG1 TWF1 TRA2A VDAC3 P3H1 HLA-DQA1 CSRP2 MFAP5 HACD4 ICMT B3GNT3 TUFM NIPSNAP1 ACOX1 PPCS REC8 OSBPL3 SUMF1 ZC3H7A PANX1 FABP3 PPP4C OXSM PIGM VPS28 MRPL28 GCSH AMOTL1 PPP3CC RNASET2 EMC8 UFSP2 SNRNP27 SLC25A24 GCN1 MZT2B GRAP2 PKM EMILIN2 GBP6 CAMK1D LAMTOR1 RAX2 SLC20A2 PLEKHA7 AHSP DHODH LRRC1 ZDHHC3 RAB6B EIF4A2 FBXO22 RAD21 SH3BP5L NCALD PITPNC1 CD74 TGOLN2 NHSL3 GOLPH3L DDX6 ZFHX3 KLHL20 PNP PSMC6 TTC12 STOML1 NDUFA10 WFDC2 OLFML2A PSMD12 DST TMUB1 GET1 PRXL2B MUC5B FHL1 A2ML1 STRAP SLFN5 TIFA CHMP2B PALM2AKAP2 RPS29 TMEM50B N4BP2 ABAT CDK6 ERLIN1 RASSF8 ATXN7 TRIO TMEM177 MMADHC MYO7B COA1 ITGB3 MMP11 TCP11L1 ANKS3 COLEC12 AUH PEX1 HPCAL4 ZFPM1 MTG2 ATP1A1 ZC3H7B PLGRKT BMPR2 RNASEH2A PLOD3 PCMTD2 OGFOD3 DDI2 DNAJC5 AURKA PEX11B DPY19L4 PRKCZ EML4 DAGLB EML3 PIN4 C19orf33 VAMP5 MMGT1 RUFY3 TNS1 CSGALNACT2 MT-CYB ACP5 STON2 EI24 AKT3 TLN1 OLA1 ZEB1 P4HA1 GTF3C6 DENND2D BTAF1 EHD2 ADGRL1 ANKRD27 CRISPLD1 FXN PRPS2 NOX1 PTPRF B4GALT1 KIAA0319L SASH1 PCYOX1L RACK1 KIF21B PAPSS2 CMAS NRP1 TUBB6 HECW2 FOXP4 TIMM29 MYL6B GXYLT1 RNF126 EIPR1 TLR3 CBX8 BNIP1 TXNRD1 RBMS2 HLA-C SYNE3 DNPH1 ZNF667 AKAP12 EPB41L3 WNT7B PPM1F VWF ACP6 KLC2 SLC9A6 GRM3 SH3BGRL MTHFD1 NDUFS4 ARFGEF3 FBLN5 ASAP2 CDKN1B CD99L2 SNX1 DIP2C KPNA6 MCCC1 OCRL CEP131 M6PR COX8A TPRN TTC17 GSTZ1 FAF1 ARHGEF16 MPRIP SGO2 ARL3 FABP5 ECHDC2 GIMAP1 GGPS1 PIGK FLOT2 ZNF146 EXOC4 ARHGAP26 RASSF4 HLA-DMB LCMT1 GP1BA DYNLL1 KDELR2 PLEKHA1 WDHD1 LYRM7 PCP4 RBM23 CAPZA1 TBC1D10B AIFM2 DNM1 PCSK1 CD48 TRIP6 MAT2B STX1B SEPHS2 PPP1R12B VDAC2 MRPL46 MAPK7 ASPH SNX4 AGFG2 PDGFD MYH11 ASRGL1 POLE2 EVA1B DHTKD1 TBC1D2B FKBP7 KANK2 ACAP2 EMILIN1 GAK POLR3D KIRREL1 E2F3 SLC75A1 SYNGR1 DICER1 ITGB5 PCDH1 SDCBP2 RAB1A TM4SF1 MAGOHB MPPED2 AP2S1 PCBD1 CASTOR2 SNAP23 ATPAF2 CPNE9 PARP10 GP5 ASPN PALS2 TRIQK CMPK2 PPIL6 ACACA CFL2 LMAN2L CALCOCO2 ZBED5 SPTB KATNIP CLIC1 BGN GYG1 OMD NCS1 TTC8 PON2 SLC27A2 TIMM50 PCGF5 PLEKHG5 ATP1B1 TNIK LPXN CRYZ SYDE1 SLC4A1 SEC14L1 CEP89 CZIB PSMC3 RIC8A ADPRM FBXW9 FDFT1 SMTN FDX1 COX6B1 TAGLN3 FBXL4 SLC4A4 YME1L1 TMCO1 LSAMP CEP83 FAHD1 ANXA6 CD163 MRPL45 ACTG1 ZNF512B CPD BMP2K DBR1 HBA1 ACE VTI1A CARMIL2 RASA1 SLMAP CCDC69 SLC11A2 CNPY4 DGKG CDH23 RPS3A SEMA4D RFC1 EHHADH LGALSL ROMO1 HSPBP1 IQCE CPT2 PDF DPYSL4 GBP4 ANGPTL4 EEF2 DLAT CISD3 TULP3 SGTB CASTOR1 CA2 CDYL PPIC NEFH VAT1 FAIM VIM DCTD FBXL17 IDE TPMT CCDC33 CD276 SPRYD4 PIAS1 CIAO2B KARS1 H1-4 RAB23 CAVIN1 TMEM63A YIF1B BUD23 PGM2 BAG2 CIZ1 STX16 CDR2L SLC9A3 LILRB4 WARS1 PWWP3B C1GALT1C1 PDK3 MBLAC2 RAD54L2 CFDP1 AP2A1 DNAJB9 PSMD1 ERN1 PSMG3 PEF1 CSE1L YIF1A NGDN POLR2D PPFIBP1 NAA35 DIS3L2 MSN PHKA1 RPS6 CFAP77 POLR2H MRNIP CHSY1 CLCN5 HBQ1 TRIM27 SHARPIN TPRKB B3GALNT2 GGA2 NFYA TTC3 POLR1D FKBP5 LUZP1 IFNGR1 NSDHL LRRC46 OSBP2 MOGS RASSF2 GBP7 FAM91A1 MORF4L2 TRMT13 REG4 IFI30 CHURC1 PRAF2 LRBA LRRC57 E2F2 TESC DNAJA1 CRTAP STAT5B RAD17 TMED4 HLA-DPA1 PMVK PAM WDR55 COX16 MYG1 DCLK1 KRT17 MFSD6 PDPK1 CCT7 FER1L5 ZCCHC7 BLOC1S1 ATG5 RAB31 TARDBP HDAC10 EPB42 CCDC126 PLCG1 PPTC7 HIGD2A GP1BB CHML SHROOM3 KHDRBS3 NOL4L DEGS1 ARHGAP25 KDM5C ENPEP DPH6 KAT14 FN3KRP ALDH4A1 EIF1AD NOTCH3 CDC42EP3 AKR1C3 XYLT2 GPX8 OARD1 OXTR LBP PANX3 HNRNPH2 TSLIG2 STARD3 SLFN13 MBOAT2 CLIC2 BPNT1 LLGL1 TMT1A NACC1 MGRN1 UIMC1 SIDT2 DTWD1 VAV3 SLC29A1 S100A13 PECAM1 ZNF462 FNDC1 CDKN2AIP FLNC FUT6 RNASEH1 THNSL2 MAGED2 FKBP10 GSPT1 AKR1B1 ABHD17C FNBP1L VSNL1 NFIA VCAN PRKCE GPRC5C PIGS ARAP2 ATP2A1 WAPL SYT2 PPP1R1B PXDN MIPEP PRKX COPS7B SERINC1 CNP ABHD4 LMCD1 ESRP2 RCN3 COA6 NXT2 LGALS1 GOLT1B FBLIM1 DPF3 TXNL4A PEG10 OXR1 UQCR10 CAMK1 ENPP3 MREG COL16A1 CPLX1 GOLGA7 B3GLCT SNIP1 NAGK DSE FOLR1 CRP FCGRT CARS1 PLD1 CHMP4A FAT4 ERAP2 SOWAHC SLC16A7 ERAL1 TMOD1 XYLB ATP1B3 MRPL4 PHB2 MARCKS ATP9A AMACR LSM1 IFIT3 TMEM258 TSC22D4 WDR91 SH3GL1 FAF2 NADSYN1 COMP PSMC1 ABI3 THG1L LIMS1 PROSER1 ERVV-2 QTMAN ABI3BP OGFR PEX12 ATP2B2 TASP1 INTS10 ITM2C TGM5 ADSL RAB3A MTERF1 ACAD10 GSE1 ALG9 NABP2 RPUSD3 FAP APEH DYM STAP2 TIMM10 CRYBG2 SCFD2 GDPD1 PDE12 MRPL27 MYO5B H6PD SELENOO RIBC1 SNX3 LPIN3 UACA SLC29A3 SEC61B AMOT CHCHD4 SHTN1 CARHSP1 FHAD1 AOC3 NCOA6 FLAD1 PRXL2A GOT2 PDLIM2 GOT1 SLC35F6 MRPL41 TLR5 CNTNAP1 C8orf34 NCBP2AS2 FAM76B HINT1 PFKFB2 FHOD1 PDLIM4 HBB SIGIRR RASGRP1 CERS6 MALSU1 R3HDM1 ISYNA1 CPXM1 IARS2 PARVB MRPS30 GPC1 TBC1D23 NFATC4 PSMD14 PTGIS ALDH5A1 CMYA5 VCPIP1 ENTPD5 THUMPD3 ANPEP CAD SNX18 FLOT1 VASN VPS35L TPBG POLR2B UBE2L6 LARS2 LCLAT1 HRH4 THADA COXFA4 RPN1 METTL5 SPESP1 TPGS1 CLTA GGT5 GTF2H1 ELOF1 INPP5A VWA8 GALM DLG3 TP53BP2 FADS1 NFXL1 TMCC1 PPP1R7 MT1B EFCC1 NT5C2 RBSN CAMSAP3 OXSR1 HSD17B10 RPS12 PXDC1 ACTN1 VSIR BBX HBG1 TMEM131L GSKIP MAPK13 WBP2 PTP4A1 ACO2 ALKBH2 PRKD1 METTL21A PDCD10 ERICH3 TSLIG3A MT-ND1 LMBRD2 SHMT2 EPHA2 DNAJC25 RASEF TTL MT-CO1 GLUD2 TRMT1L VPS53 DCUN1D1 ANP32B PLSCR4 RANBP9 ITPKB TSLIG3C SNX7 PPCDC ZW10 NDUFA11 PIK3C2A ZEB2 ACOX2 REPS2 TAP1 NMT2 POU2F1 COL11A1 ENDOG ALG13 KLHL11 FBXO42 KCTD15 NDN ASAP1 NOS2 SMYD4 MTIF2 PRDX5 MED26 TMEM131 KDM3A NDUFA7 FAM162A IFT122 BCLAF3 LRRC14 CA12 POFUT2 KRTCAP2 HPF1 PRPF18 CD81 SNX16 MOXD1 RNF11 SELENOT ITGA5 BSG EFEMP1 SDCBP MRPL24 RPL35 ANKRD28 CEACAM1 RALY SNX5 DDX24 LUC7L C1orf52 JPH2 PSMD8 TMSB10 SPTBN4 LRIG2 LRP1 RWDD4 MRPL22 EMC4 BTG3 CDK14 SNAPC3 C9orf78 BCL2L13 BZW1 SH3RF1 HACD2 NTHL1 VIPAS39 RAB35 FMNL3 SEC14L4 CLDN3 RB1 SAP30 FRRS1 MFN1 CMSS1 RANBP6 SUPT5H GAS6 PSMD11 UGT8 GNPAT COL3A1 SYNGR2 DOLK FHL3 SLIT1 BAZ2B PSMD9 FGB SIGMAR1 SYNJ2BP JAM3 SFR1 EXOC1 CLIC4 ASXL2 CALD1 DMAC2L NUDCD2 B4GALT6 USP18 STAT5A TMEM14C DAB2 STK35 SEPTIN4 NISCH RPN2 CRAT COXFA4L2 GSTA4 SFXN1 RPS25 KIF21A EWSR1 THY1 BACE2 POMP CD109 PLAU NHERF1 FER NCOR2 MRPL15 HAUS8 ARL4C CFAP251 AK4 NDUFA3 SEC22B DGKH CCDC102A SEC24C PEX26 IL1RN OVOL2 PTPN18 TFB2M CEACAM6 DARS2 MTMR2 GALNT2 RPL15 CD4 SIRAL2 NUDT12 DCAF1 MTFP1 SNX25 SCYL2 DCPS MRC2 CNIH4 KDM4B GINS4 KIF16B SLU7 TAB3 DCTN5 MISO1 SLC44A4 AP2A2 PPP2R3A PHEX RDH11 WDR62 GAN RALB TAF9 RHEB NPEPL1 SLC35B2 RPL27A BNIP3L SLC25A10 ALPK1 NAP1L1 TARS2 PPP1R16B POSTN RSAD1 ADA DHRS11 MFAP4 TLE5 HSD17B4 MRPL9 CSDE1 ZBED3 TMEM163 MMP14 IGFBP5 SYPL1 SLC38A9 MRPL38 GALNT12 ARHGAP29 SLCO2B1 MRPL19 FBXO28 PPME1 ALG6 TC2N GGCX LPCAT4 HTATIP2 DRC11 MARVELD2 KIF12 CANX GFAP TIMM17B KCNAB2 AFMID OGA TTC7B EXT2 ILRUN MYH10 OSBPL9 NEFM TLN2 ARNT ZNF185 TFE3 ARLN MRPL42 GIT1 RHOT2 TPM2 ODR4 ARHGAP44 KNL1 EIF2AK4 SUGT1 PXYLP1 ITPR1 FNBP1 TRAF4 MTMR11 AREL1 POLR1C SLC6A20 NFU1 MAP7 CRKL EIF1B ELK1 CARD16 HSPA4L UNC13B BIN1 PSMD3 ITGA2B TMED7 RMND1 VRK3 DCPH1 SIGLEC1 GIMAP4 NGFR COX6A1 FMO1 MED7 GPM6A TRIOBP MUTYH RPL37A AP1M2 PDZD8 GPRASP2 PTPN11 SPINT1 TMEM256 TIMMDC1 DBT POF1B MLF2 ZNRF2 ECI2 CNDP2 DDHD2 SNTB2 DTYMK SMIM11 AIF1 ESR1 YKT6 CYP26A1 MSH2 LRRC20 UBE2Z SKAP1 PA2G4 PSEN1 IFI16 WNT5A NUCB1 RGL1 SURF6 DNAJA2 GPC4 PCBP2 ZNF446 S100A10 PEX11G SLC12A3 GCLC CHMP1B PICALM CAND1 NID2 JPT1 TFF3 YARS2 PDZRN3 CCS COX5B NTPCR NCK1 RELCH CHI3L2 FLYWCH2 NYNRIN MASTL PDGFRB GALNT18 LTAP1 TMEM164 RLF ZC3HAV1 HDHD5 ABCA8 PKN2 TOM1L1 TUT4 TOMM20 DYNLT4 ANKRD36C ITGA11 PDK4 CHST14 ELMO2 FGA COL1A1 PUM1 SRM WFS1 GRB14 H3C1 CADM4 FBXL18 NT5DC2 PLEKHG3 CHMP2A SCARF2 GTF2E2 ZYG11B RCN2 SDC2 ERGIC1 SLC71A1 RAC1 CLDN4 TTC19 MXRA5 PPP3R2 FUT3 STK17A LRRC8A TRIM2 CALHM5 RAB27B LARGE2 TMEM143 ADRM1 MAGI1 NDUFAF5 GNAI2 TBC1D10A TOR3A LONP2 HNRNPUL1 SEMA6A SNX13 MRTFB MRPL16 RYR2 STOML2 PAK2 VMA21 QKI TSPYL1 NAPG TGFB1I1 ARFGAP3 OPA1 YBX2 SERPINB3 BPIFA3 VBP1 TFPI PLSCR1 HSD11B1 L2HGDH SLC17A5 CPPED1 KEAP1 DPYSL2 EIF3I HMGCL RHOBTB3 PSME1 FADS2 SEC23B EXOC6 ZC2HC1A MCAM C17orf75 GUF1 NIT2 PDLIM7 ANK3 PSMG4 ARID5B NPR1 RSU1 INF2 MRPL52 DUSP22 ZC3HAV1L PFKFB4 LETM1 ABCD3 ITGB8 ANKRD52 LDHA ASAP3 RAB3IP UBL4A MANSC1 ECE1 ADD2 C2orf76 RETSAT PRKD2 MTX1 MRPL40 KRT77 MACF1 EPHA7 MYL6 PPHLN1 ZC3H8 KLC3 XPNPEP1 ATP8B1 CDC50B NFKBIE TRIM44 FPGT ADAT1 TMEM222 PEX5 TMBIM6 PEX14 ERCC2 REV3L B3GALT5 EEF1AKMT2 AARS2 TAOK1 MTFR2 KIFC3 SDF4 SPC24 GHITM PIGO CLDN7 LTBP1 HSPB7 TERF2IP EIF2AK2 GPAT4 HEXIM1 SLC35A3 UVSSA IRF4 IPO4 RHOJ NAA40 POLR2M PLIN5 SEPTIN11 BTN3A3 FOXL2 INIP CAPS MRPS18A OPTN LSM14B DDX60 RFTN1 SACK1H HDAC6 RAI14 PLXNA1 PRTFDC1 MME GLIPR1 WDR11 TBCB KLK6 RLIG1 PLCG2 ATP6V1B1 MFAP2 BICD2 RPL35A HSPA4 UBQLN1 NTAN1 MGA CEP170B TMEM70 MAD1L1 CYS1 TRAF5 PTPN3 PPP1R13L TMED10 FTSJ1 PABPC1 ACSS3 UBE2V2 FN1 RALA RUNDC1 PHKA2 PRKRA AR NPR3 SPART LYPLA1 TIPE1 ACP1 PTX3 TPD52L2 SCAMP4 PPP1R12C PDCD6 ZNF385A SCML2 DNAJC2 NME4 OGN FBLN1 KIAA1671 STARD10 GIMAP8 CCDC61 EMD CCDC82 BSPRY CAMK2D LMO7 ACSS1 NUBP2 TMEM109 PARL PSME2 HSD17B12 RNASEH2C GAP43 EPB41L2 PPID SPARC TRPT1 NLRP7 ALS2 SELENOM CDK4 ATP6AP2 MB21D2 TAPBP ITGB6 ARPC3 TMED2 LRTM3 RRAGC ATP2B1 CAMSAP1 NNT MAT2A VRK2 TMEM43 SEZ6L2 COL5A1 KATNBL1 EPM2A RBM47 SARM1 VGLL1 SORBS3 NKIRAS2 ANG RPS3 GDPGP1 RAB5A HARS1 RFXAP RMP24 PIK3R3 TIMM21 CCT6B COL15A1 TSEN15 ANKRD13A NDUFS7 RAMAC CHMP4B MGST2 PIEZO1 SAMHD1 MTMR1 YAP1 ALOX15 CHP1 COL8A1 CNN3 KMT2B ABCC11 RNH1 SMAD5 ABT1 SMIM20 COA7 SURF1 SLC26A2 FIBP BUD13 PALS1 TRMT5 AP1S3 RAC3 TMTC3 DEPDC5 B3GALT6 SNX9 FSCN1 KRT23 FERMT2 MYADM SFRP2 PLXDC2 GIT2 FECH CILP2 RALGPS2 SMIM22 A4GALT FGD5 TOP3B CTPS2 PLEKHN1 RILPL1 CTSS S100A2 STBD1 CHST6 CNN1 FADS3 RAB3D GPAT3 ITFG1 ITGB1 SKI PEX7 ARL1 NID1 ANK2 PCBP3 CDH11 ELN ATIC POLR2K ARHGEF6 PIGU POLE CCDC80 NOAZFP NUB1 RAB11FIP1 HBD SHROOM2 DHCR7 PLXNB1 TMED1 MSLN H1-2 SVIL SEPTIN2 RNASE6 MAML2 AACS RTL8C COL10A1 ATP13A3 CADPS ANK1 IFT56 P3H2 BCL2L1 RELL1 COG6 MSH6 JMJD7 EFEMP2 ME3 MRPS24 MRPS14 ZNF3 CD36 FRAS1 CYB561D2 PFKL CA3 QTRT1 MRPS17 MRPL54 PTGR2 CRMP1 PLXNC1 CNRIP1 PRMT5 CLCN3 CYB5D2 SAR1A LPAR1 ZNF444 CYGB TSPAN6 GANC YIPF6 SNAP29 CHPT1 RAB8A EPHB2 ATL2 TRIM22 HDAC5 ANKRD13D RIPK4 PIK3R1 GMDS F8A1 RAB7A FBP2 PECR ARPC5L SLC25A4 SH3BGRL3 MCTS1 RIPOR2 CTC1 ACOT13 QPCT SLC2A1 WDR45B COL6A1 TADA1 SLC38A2 R3HDM2 PIGT ITSN1 ST3GAL2 MICAL2 TUBA1C RPL39L CORO2B PRKCSH CMC2 GID8 MTOR RIGI IGDCC4 UGT1A6 BAD PSMD2 AEBP1 GLI3 CLIP4 PML OCIAD1 PCBP1 PDP1 PGC KIF11 FAM3D ERI2 KRT15 GLYR1 PWWP2A SAE1 RBP7 YOD1 ISG20 AKT1 POFUT4 BST1 P3H4 AP1S1 KANSL1 GPT ARMCX2 RECK EIF1 CCT8 SCYL3 S100A4 MDH1 CANT1 GPATCH1 NF1 HBS1L MIA3 TNS3 EFCAB5 FUNDC2 TNS2 SMARCC1 PACS1 CSAD UBXN10 MON2 GLYCTK QARS1 DIPK2A RAN ARHGAP8 ACSS2 ECM2 PF4 TIMP3 SLC15A1 SPG7 COMMD4 MMS19 KRT36 IFT46 GSTM2 ERGIC2 KCTD2 PPM1H IDNK TRIM26 MYLK NDUFB3 GEMIN7 RRAGB MYO6 CNNM3 ENAH IMMT PTEN TRAM2 ATP2C1 ITGAV FLNA TRABD FIG4 NDUFC2 CTSL GSTA1 NEDD4 TMEM128 RPL9 RDH14 ELOVL1 PDZRN4 TMEM41B VPS9D1 NRAS MTCH2 VPS25 THBS1 ACOX3 ARSD EVA1C CA1 BCAT2 ARHGAP17 PPP1CB WDSUB1 FGFR1 FILIP1L ICOSLG AASDHPPT TMEM176B TMEM231 COL5A2 BOLA3 TMEM115 SHMT1 MMRN2 PALM SORBS2 FGG KNTC1 GDA CKAP4 RBBP8NL TXN2 OLFML1 MCCC2 IRAK1 OCIAD2 VMA22 NAV1 TUBB4B CBL COX11 ENTPD4 NARS1 CSRP1 STAT3 ZNF717 TPM1 NDUFV2 COX20 ADIRF OSMR BRF1 BCL2L11 ATP7B POGLUT1 FLI1 FAS CCDC78 AHNAK UBXN8 SCO1 ADAM10 CALML3 SPTA1 OGFOD2 PKNOX2 DNAAF3 CNN2 CLIP2 PTGDS NCOA4 INTS15 ECI1 BRD1 AMZ2 TDG S100A6 CCDC97 GDAP1 AHCY INPP4A VCL PLVAP TACC2 CMIP ABCA1 SPARCL1 WARS2 ERF ATRAID DDX20 IKBIP ACTA2 NCSTN CCDC83 FARSA ACOT8 AOAH PLOD1 GNB4 GRB10 ACSL4 ARF6 CXADR MCRS1 SYNPO2 NRM NECAP1 PPP1R14A BROX PTDSS1 UBE2E1 RARRES1 WDR26 RBPMS2 TSPAN15 MRPL18 MAN1B1 SIK2 TUBB1 CERS2 LRP10 NAPRT TACR2 ISLR DDB1 CDCA5 PDGFRL PHB1 TFAP2D TMED3 STS TP53RK COL17A1 GLRX3 FMC1 SELENON G6PD NCKIPSD GLB1L2 DOHH ADSS2 SORBS1 CCT6A UBE2V1 ATP2A2 NDUFB7 PLEKHG7 ANAPC16 CHD3 MTDH CHD9 MAGI2 PLOD2 SEC11A LSM12 AIFM1 NFKBIA ACSF3 PATJ SCOC CCDC134 TTC14 MMP7 EPCAM UBA2 STARD5 RAB10 FHIP1B CMC1 PCDHGA11 LPP GLIPR2 TM9SF1 SACK1E MBD2 NOM1 ARFIP1 PHKG2 ZBED6 MAP4K4 KRT6B RAB8B HAPLN3 SVIP TIMELESS F11R L3HYPDH JAZF1 ACSL5 PIK3CA NEXN COX15 KAT6B PDLIM5 FSTL3 LMOD1 GIMAP5 SERPINH1 LOX NOTCH1 GIMAP7 HSPA12B IFT27 LSR MELTF KDM5B ILK JADE3 P4HA2 PTK7 MRPL20 SFXN2 SH3RF3 NPRL2 EHMT1 APC NAA10 CFAP107 ATP6AP1 ZWILCH NTAQ1 STRBP IGSF10 VASP DHRS3 FOXJ3 GCHFR HLA-DRA SLC66A2 CDS1 GMFB ELOVL5 ADISSP ALG14 PPP3CB YTHDC1 SEC63 AMN1 TRIAP1 DCXR BICDL2 PIP4K2A NPLOC4 PARVA WNT5B RPL22 PTN HEMK1 TECR DNAJC30 EP300 HOMER3 DDR1 MT2A COA4 SMC6 ATP13A1 TAF4 SP1 FPR1 KLF5 RFC5 AGPAT4 ECHS1 CELSR2 KCNN4 SYNPO CPZ MAN1C1 ATP8B2 L3MBTL2 VPS26C IDH3B PDLIM3 NUDT16 MRPL43 SEPTIN7 RPAP2 TMEM97 HS1BP3 TBCEL RBL1 MX2 SPATS2L TAMM41 SIPA1 CDK7 HSD17B8 TXLNG ATXN1 EPS15L1 COA5 PSAT1 ABHD17B RINT1 DPYSL3 STAT2 TNRC6B DDX28 HOOK3 KCTD12 CHAC2 FBXW4 WRAP73 ATAD1 ADAMDEC1 RAB22A MRPL47 FKBP11 PAMR1 TTC4 DDX3X CHPF ERC1 DNAJB5 UGT2A3 PTPN21 SEPTIN5 P3H3 NAV2 SNX33 TUBE1 GTF3C5 HERC5 PIGG RAB5B TMEM205 PHYHIP STAT1 PTPN14 IRAG1 SGF29 DUS3L BCAP31 COA3 DTNB FANCI NTN1 KAT8 MYL9 SLC25A23 REX1BD LCP1 NDUFA6 TAGLN ARHGAP23 TAF6 NSUN6 WT1 RALGAPB RAP1B ALDH1L2 PRELP NGRN ADD3 YIPF2 ABCC4 PCOLCE SUFU HYCC1 C1GALT1 AGAP3 DNMT1 AK2 LSM4 RPL12 C11orf68 TUBG1 MAP4 UQCRQ CALU MTCL2 KMT2C ZNF652 LYPLA2 LATS1 KIF5A MT-CO3 BRK1 IGFBP1 ARL10 MRPL21 STX6 AKR1A1 PHLDA1 HERC1 CCR1 PLCD1 ADSS1 STAMBPL1 ASB1 YIPF5 PLEKHO2 IPO9 XPOT CLTB TGFBR1 FBXL20 MGAT5 CCNL1 CINP SNCG PLEKHG1 MT-ND2 QPCTL KDELR3 KRI1 ARPC5 NDUFV1 SORCS2 TTC9 EYA2 USE1 TMEM33 CHL1 ACAT1 AKTIP TXNDC17 CCDC88C TPT1 OSBPL10 RWDD2A ARMCX3 LONP1 ACTBL2 DTX2 FNTA AK5 MPP7 MRPL33 TFB1M PSMC5 GPX7 ZFP36L1 QPRT CCDC57 MTX2 CASP8 COPG2 MRPL23 APOBEC3G PEA15 SULT1B1 TRAPPC6A SHFL IPO13 GTPBP6 DES GPSM1 EEF1E1 PHF6 CYSTM1 HVCN1 SNCA COL6A3 XPO1 AP1G1 MRPL58 PPBP TCTN3 GLUD1 SELENOH TMT1B UCHL5 PHLDB1 PRNP VAMP2 LRP2 AMPH POGLUT3 PRSS54 CTR9 GCLM PPP1R12A EEF1B2 RMP64 CCDC32 HPSE GALNT3 PGAM1 GPHN ZNF593 SERPINA10 LTBP4 APH1A SAMD1 TMEM106B UCK1 MRPL14 MRPL2 CUL4A EBAG9 ADGRG2 NDUFS5 ACSL3 PRUNE1 UNC50 UQCC5 SLC15A3 NUMBL IDI1 ZKSCAN1 BST2 RPF1 PKP4 ADGRL2 LENG8 SLC12A6 BDH1 LAMB1 GPC6 PTGES3 METTL17 GBP5 GNL2 PBXIP1 EFNB2 AKR7A3 NCBP2 BNC2 KIF4A RP9 ICAM1 DAB2IP LAMA4 KRT12 CDHR2 DDX19A FOXO3 GUCY1B1 TUBA4A
Column: mmc2.xlsx-Table_S9-Unnamed_1

Genes (1247): PSMC1 ABHD4 DOHH FER DHODH CCNL1 MRPS17 ATAD1 CLIP2 CALHM5 PLEKHA7 EEF1E1 NDUFC2 CERS6 PLXNB1 RNF11 TFB1M ABCA8 NDUFS5 ZEB1 LETM1 HBS1L OCRL CAMK1D KIF12 FERMT2 PDLIM3 LRCH3 MSN AMACR GHDC CXADR FHAD1 TMEM115 TMEM131 CTSS MT-CO3 SURF6 TMEM163 SRM ZFHX3 ATP1B1 B3GALT5 F8A1 YAP1 ANKRD36C TRIM2 MIA3 SELENOH PDLIM4 PALS2 OXSR1 RALGPS2 HSPA4L ABCD3 CZIB RBSN TPM2 XPO1 AOC3 CEP131 TMEM258 SIGIRR ADGRL1 SHTN1 TOMM20 ZC3H7A BACE2 NUBP2 CDK4 BAD GBP4 PRXL2A UIMC1 GGPS1 SEC61B MYADM NOAZFP CMPK2 GIMAP5 CHMP1B ATXN1L ARL4C PALM RIGI SYPL1 PMPCA SLIT1 TMEM97 KDELR2 SOWAHC KIAA0319L SPINT1 TRMT5 TRPT1 ARHGAP17 CLDN3 REPS2 ZC3HAV1 HBB MISO1 PIGS KEAP1 FAM3A PTPN11 MBLAC2 SH3BGRL NSF DDX3X CSAD NUB1 GPT MPPED2 GALNT10 BASP1 RHOT2 PRKAB1 ARHGAP26 PCMTD2 PCBP1 PPHLN1 FKBP10 METTL13 RETSAT GRM3 MTX2 MRC2 DRC11 ADISSP RAB3A STON2 TACR2 ARHGAP29 CD276 VWA8 GPHN UBE2Z GRIPAP1 SH3BP5L PSMC6 NRAS LRRC14 BCAT2 MRPL28 RBL1 HAPLN3 MAP2K7 P3H2 FBXW9 STAT5B PCDHGA11 ARPC5L CLIP4 SLC41A3 SERPINH1 STOML1 GPC4 BNIP3L BAZ2B FAF1 KMT2C FAM91A1 VPS9D1 CRP KDELR3 FHIP1B CHCHD4 SLC38A2 ABCA1 AK2 METTL17 REV3L SMARCC1 DYM ERN2 ATP6V1B1 KATNBL1 KHDRBS3 PDE12 PLXDC2 TRMT1L MARVELD2 PIK3CA SCARF2 ARL3 TFF3 SIDT2 BDH1 SPTBN4 GLYCTK ITGB5 AHCY EIF1B MAGED2 POU2F1 MCCC1 SYNPO2 HIGD2A AP1M2 MRTFB THY1 MAPK13 PLCL1 SORCS2 ELOVL1 RAC3 KCTD2 PCGF5 ABCC4 NTN1 DMAC1 TMT1A NABP2 UGT1A6 FAM3D TBC1D2B PEX5 PSMD9 ATL2 KIF5A CAD CAMSAP3 PSMC3 FOLR1 BTN3A3 POLDIP2 ITGB6 ATP2A1 PDGFRB CNNM3 UNC50 MRPL42 EFCC1 SNCA ACAT1 PPM1H SKI HGD VCAN SLC66A2 NAA10 CNN2 KIF4A ODR4 MTMR2 RAB5A LRRC8A RHEB DDI2 HERC1 PCBP3 NOTCH1 BNIP1 SEC24C CHAC2 GRAP2 TXLNG ARHGAP25 DCTD TAF9 TAGLN3 COA3 UBQLN1 PRKACB EIF2AK2 N4BP2 VASN TLN1 OSBPL2 REC8 QARS1 PSMD8 NSDHL SACK1E HLA-DPB1 WARS2 PDK4 RAD17 KRI1 PDZRN4 NAA35 UGT8 CYP26A1 TMEM205 SARM1 LPAR1 NMT2 NHSL3 EPB42 GPC6 IFT122 ESR1 WBP2 WDR55 KARS1 IDH3B YIPF2 THNSL2 UQCRQ GALM E2F3 CRTAP STK35 GPX8 HNRNPUL1 PUM1 PRKX PPP3CC PCYOX1L AP1S1 RAP1B SP100 CANT1 CASTOR2 HSD17B10 BPNT1 SEPTIN2 PALS1 ABCC11 CNIH4 MPRIP TBC1D10B ANO1 ANXA6 AREL1 FGB TMEM43 TTC39A OSBPL9 OLFML2A ST3GAL2 KLHL11 PHLDA1 EIF3I RASSF2 FLNC ASPH ABHD17B AIF1 GPRC5C TUBA4A RANBP6 TECR CFDP1 ARFGEF3 CLCN3 ISLR CAMK2D TMEM256 MUTYH CTSL COMP PTP4A1 DOCK7 SLFN13 STX6 FDX1 PHYHIP LRP1 EMILIN1 NXT2 PPP1R14A ENDOG TRIM22 HLA-DQA1 PCBD1 TRIO POSTN MTMR11 SH3RF3 SLC27A2 B3GNT3 WRAP73 ATP1A1 KCTD15 COLEC12 ADA FKBP7 EMD KCNN4 LONP2 CA1 RUNDC1 NFU1 ACTB SLC38A9 PEX12 SUFU SCML2 CIZ1 COL10A1 KCTD12 NDUFA6 PALM2AKAP2 WARS1 MTG2 NOTCH3 NAPRT RAN STOML2 ERF PDGFD VAV3 IL10RB DNAJA2 RNASEH2C CASP2 STRBP THG1L GXYLT1 MRPL45 SAR1A LARS2 MB21D2 IFI30 AMOT HSPB7 NTPCR P3H4 APEH TPD52L2 PLP2 MAGI1 EBAG9 DTYMK FLNA COL17A1 PMVK RAB22A RASGRP1 RBM47 DIPK2A LBP MTFR2 GPC1 HPCAL4 SERPINB3 FSCN1 ENAH RAD54L2 BOLA3 MAGI2 ARHGAP44 GRPEL2 LATS1 VAMP2 ADSL SYNGR1 MRPL23 MTERF1 DIP2C CYS1 FADS2 M6PR BSPRY MSLN LMO7 BPIFA3 RALGAPA1 CEACAM6 EEF1AKMT2 CMC1 EXT2 VASH1 AMZ2 FN1 TRIAP1 CILP2 BNC2 C19orf25 CYB5D2 EXOC6 EIF1AD AACS THUMPD3 FUT6 WDR11 PTK7 LSR RPS29 RINT1 ISYNA1 ACOX1 NT5C2 NTAQ1 ZYX COPRS CA12 YKT6 AARS2 MYO6 BTAF1 RTL8C MRPL41 DNPH1 ZNRF2 PIGT JMJD7 AASDHPPT MTOR PSMD2 PIK3R1 MOGS GOT1 ITGB1 ARSD MFSD6 ROMO1 C19orf33 EFNB2 EML3 ITM2C ARAP2 GSTM2 MRPL27 SEMA4D PEX11G GMDS FHL3 ZYG11B ZNF512B TMED4 TIMM17B SPESP1 RALA DYNLT4 SNTB2 P3H3 LENG8 RELCH GRB2 CNDP2 SCAMP4 SERINC1 LYRM7 FKBP11 PLVAP KIF21A MON2 RACK1 GPSM1 ACOX3 TTC9 SLC25A23 ZC2HC1A RMP64 DAB2 ARMCX3 KIF1A CIAO2B VPS25 FBXL4 CDHR2 KIRREL1 PAK2 TSPAN10 RHOJ HLA-DRA USP18 CDR2L VSIR ZKSCAN1 STAT1 FUT3 MRPL20 FAM162A MFN1 FABP5 EFCAB5 AEBP1 PDF COX15 FABP3 PATJ HPSE L2HGDH ZNF652 SLC25A24 SHMT1 HECW2 RPS12 TBK1 PTPN3 OGFOD2 SIRAL2 MCMBP MAGED4 NPRL2 TLE5 PTPRF IGFBP1 WFDC2 LTBP1 HOOK1 PCBP2 NDUFA3 TFE3 SGF29 CBR4 XPOT SFRP4 P3H1 RELL1 CALCOCO2 PDZRN3 PIEZO1 GDAP1 GHITM MREG KLF5 PIGG ARHGAP23 CYGB APOBEC3G GNAI2 RAI14 A2ML1 GPAT3 AP2S1 LONP1 SGTB LPXN SH3PXD2A VPS35L CBX8 AHSP RMP24 SLC2A1 STAT5A TIMM10 C1GALT1 ZNF3 RIPK2 LCLAT1 SORBS1 ITGA11 IFNGR1 OCIAD1 PWWP2A CHML PLAU PDPK1 GCLM VRK2 SAE1 STARD5 ALG1 OPA1 TASP1 FADS1 PPID CPZ TMEM70 CFAP107 SYNPO SCO1 GALNT3 NUMBL FOXP4 WDSUB1 PPP3CB RAB3D KRT77 MGAT4B KNTC1 L3HYPDH VTI1A OGFOD3 PWWP3B CTH ACE PTGR2 MYO5B FGG B4GALT1 PEG10 EIF3C PEX14 TSPAN2 BRF1 LAMB1 EPHB2 CNP ECI2 PTEN CD99L2 TOR3A CARS2 HSPA4 GP5 TMTC3 GRB10 GCLC FMNL3 ACP5 SNX9 CCDC78 TMCO1 POGLUT3 FBXW4 ACTG1 SLC11A2 NFXL1 RP9 PTGIS FBXO42 COL8A1 ANGPTL4 GIMAP8 GINS1 TRABD KLK6 LDHA CINP KIF11 JAZF1 IKBIP CALD1 ZWILCH DDHD2 AP1G1 ALS2 CALML3 HBA1 CSDE1 DDX28 DNAJA1 GALNT18 RCN3 PDCD6 SELENOT BICD2 LRRC57 SPARCL1 ATG5 CSE1L SEPTIN4 ACSL3 AHNAK PF4 PDCD10 PDP1 DPYSL3 RSU1 CDKN1B TTC14 MRPL19 ADGRL2 RBMS2 UACA CALU GDA S100A13 IPO9 VBP1 PPFIBP1 AP2M1 GANC SVIP DCUN1D1 BCAP31 ATP2C1 DENND2D SLC25A4 NFATC4 HSD17B8 PLEKHG7 OXTR BLOC1S1 ALG14 CRISPLD1 SHARPIN CEP170B BUD13 TIPE1 RBP7 H1-2 VMA22 YIPF5 OSBP2 CORO2B TBCEL DUS3L LUC7L GP1BA HRH4 MORF4L2 RSAD1 PNP PTDSS1 MAN1B1 QTMAN EPB41L2 LYPLA2 GTF3C6 ADAM10 NOX1 MTCH2 NCOA4 EMILIN2 MMP14 AKR1C3 YIPF6 ICAM1 BRD1 CCDC83 BAG2 RPL12 FIBP ERN1 SYNJ2BP DSE EVA1B SKAP1 GGA2 CCDC134 RBPMS2 C11orf68 SEC63 SLC26A2 RBM23 ATP13A1 SNX13 PLOD2 APH1A CARD16 COA7 ANKRD28 WFS1 CCDC97 DDX6 H6PD ZNF593 SHFL PKM TPGS1 NCOR2 MTX1 TC2N FAP SNX16 COPS7B NACC1 DPYSL4 TPRN TFPI SAMD4B MTHFD1 SLU7 SELENOO NAV1 EYA2 PHB2 ECI1 DDX24 MRPL14 PIK3R3 PLIN5 NDUFS1 LPIN3 AUH COL5A1 ADAMDEC1 ZNF667 KIF15 NFIA BMP2K GEMIN7 SDC2 ALKBH2 EXOC1 FPGT RAB8B LMAN2L C9orf78 PPP1R1B DIS3L2 PPP1R18 SLC4A1 COX5B F11R PPP1R12B TPMT FHOD1 MX2 LYPLA1 GCSH PEA15 ANAPC16 KRT17 TLN2 TSPAN15 R3HDM2 CAPZA1 ATP9A LRRC1 PSMD12 PTGDS ADD2 TAF6 KPNA6 LPP CPXM1 CHST14 RDH11 NIT2 POFUT2 DNAL1 ASB1 SFXN1 TRAM2 GGCX CHI3L2 PHF6 TUBB6 ANKRD52 CA2 DMTN CDK6 PDP2 MRPL16 PRUNE1 NUCB1 SEC23B RASSF8 PHLDB1 MUC5B ATXN1 MYL6B KRT12 MT-ND1 MRPL24 GCN1 PPIA ADSS1 TSLIG1 REX1BD ENPEP SEPTIN11 MYH11 COL3A1 BCL2L13 IPO4 B3GLCT NRP1 ELK1 EHHADH CMC2 SEPTIN5 RDH14 TFB2M PACS1 TSPAN6 ELMO2 ANK2 KLHL20 ERLIN1 VDAC1 FBXO28 TTC17 CRYZ RAB7A GAP43 MRPL4 NID2 VMA21 CPD PIP4K2A PCP4 HDHD5 ACSL5 AGAP3 UBL4A TSC22D4 COA1 CHMP4B ILRUN TAF4 MRPL46 CCDC57 MARCKS PLCG1 ADD3 UVSSA SPRYD4 SCFD2 PLD1 BICDL2 RNASE6 EFEMP1 UNC13B PPIC ERC1 S100A10 KIAA1671 BEND7 TMED3 PLOD3 TRIQK CCR1 QPCT TIMELESS NDUFA8 PSME1 TBC1D10A PFKL NGRN SEPTIN8 PROSER1 OMD NT5DC2 SELENOM EPHA7 CHST6 SMIM11 FHL1 NTHL1 SVIL COL5A2 PARVB ANP32B TGM5 IDI1 QPRT PSMD14 TNS3 TJP3 DGKZ POLR2B SDF4 RAB23 RAMAC NNT ALDH1L2 CCDC82 RALB RNASEH1 ZC3HAV1L PCSK1 MMADHC INF2 NDUFA7 MRPS14 ERGIC2 SNCG CEP89 NAGK CKAP4 AIFM1 WDR35 ACP1 RFTN1 ATIC AP1S3 WNT5B STAMBPL1 GPX7 GLUD2 RPL39L TARS2 ATP2B1 TRIM44 MSH6 QTRT1 DDX20 HBD FBLIM1 DCXR ATRAID JAM3 CDYL WDR91 CHMP2B IRF4 ACYP2 TMED10 PTPRK MYL6 GMFB IGFBP5 FUNDC2 DPH6 NECAP1 SLC12A3 ACOT8 NME4 SUMF1 ANK3 SMIM20 HNRNPH2 WT1 TUT4 NCS1 POLR2K RNASEH2A PKP4 GTF2E2 CPNE1 KDM3A IPO13 RUFY3 RGL1 RPUSD3 ACOT13 TNRC6B SEPTIN7 PDLIM7 COX11 TOM1L1 TXNL4A TFAP2D PKNOX2 B4GALT6 H3C1 MAP4K4 GRB14 TIFA SPARC NCALD PALLD UBXN10 FARSA MTFP1 CLIC4 POLR2M RIBC1 AMPH CLTB SYDE1 YBX2 KREMEN2 LRBA SEC22B CCDC33 RAB1A TUBB4B TUBG1 CHP1 MDH1 ADRM1 ANKRD13D FNDC1 ARID5B GTPBP6 FBLN5 NF1 HINT1 EPS15L1 TMED7 DNM1 ERVV-2 MMRN2 PEX7 MYH10 ACAD10 ALPK1 TAMM41 MRPL33 DCLK1 MT-CYB EEF1B2 CUL4A PPP1R12A KIDINS220 CSRP2 COLGALT1 NARS1 L3MBTL2 COG6 ECHS1 SHC1 ATF1 FLI1 TMEM177 ESRP2 ATXN7 KIF16B HLA-DPA1 SMC6 LGALS1 PRKCE CNN3 ARFIP1 PLEKHG1 TSPYL1 YTHDC1 ERLIN2 PRTFDC1 RAB6B ATPAF2 GDPD1 PFKFB2 UFSP2 TIMM21 TMEM106B CHPF DLAT SFR1 LPAR2 PTGES3 RB1 CHMP2A PSME2 FBXL17 CASTOR1 TMEM109 SULT1B1 THBS1 WDR62 GNB4 LSM1 AP2A1 TUBA1C AKAP12 FTSJ1 CCDC102A POLR1C KANSL1 P4HA2 POGLUT1 AKT3 MAPK7 MSH2 ACAP2 NFYA TRIOBP COG3 CLIC2 SH3BP1 SAP30 MMP11 PHB1 GIT2 COXFA4L2 PRKD1 MIPEP NDUFB3 ZCCHC7 TMEM50B GPM6A GIMAP4 NAA40 DHRS3 GUF1 NDUFV2 DNAJC2 HS1BP3
Column: mmc2.xlsx-Table_S10-Unnamed_1

Paper: PMC12328698 (part 3 of 4)
